Gene lists read by software from the paper's tables and supplementary files (Rummagene). Names were converted to human gene symbols, whatever the organism studied; row order is not kept.

Genes (5): GSTT1 MTHFR XPC NQO1 CCND1
Column: 6605338a.nxml--Unnamed_0
Caption: each of the common variants at each of these loci are modest (ORs 1.1–1.3; **Table 2**)  The 10 loci associated with colorectal cancer risk identified from GWA studies (Tenesa and Dunlop, 2009)—GREM1SMAD7EIF3HBMP4CDH1RHPN2BMP2

Paper: PMC2816642
